Paper: PMC10154606
Gene lists read by software from the paper's tables and supplementary files (Rummagene). Names were converted to human gene symbols, whatever the organism studied; row order is not kept.

Column: fphar-14-1151032.nxml--Antigen
Caption: practice and benefits has been slow and challenging. In several early phase clinical trials (**Table 3**)  Current clinical trials using CAR T-cell for immunotherapy of AMLCD7CD19CD33CD38CD70CD276CD123CLL1FLT3NKG2DIL3CI-135ILT3ADGRE2Siglec-6CLL1/CD33CD33/CLL1CLL1, CD33/CD123Multiple
Genes (12): ADGRE2 CD19 CD276 CD33 CD38 CD7 CD70 FLT3 IL3 IL3RA KLRK1 LILRB4
